Paper: PMC11218148
Source: Rummagene, which extracts columns of genes from supplementary tables. Genes are given as human symbols even where the study used another organism, and not in the table's order.

Column: 13073_2024_1349_MOESM2_ESM.xlsx-Table_S1_res_clock_ann-gene_name
Genes (24): AQP12A C5AR2 CLMN CRYGN EVA1B FSTL3 GGN GRID1 GRK1 L1CAM LARS2 LDLRAD4 MEIS2 NF1 NPSR1 PHF21B PROP1 RFX4 RUNX3 SEC14L1 SLC7A2 SMARCA2 SMIM24 ZIC5
